Gene lists read by software from the paper's tables and supplementary files (Rummagene). Names were converted to human gene symbols, whatever the organism studied; row order is not kept.

Genes (5): EGFR, ESR1, IKBKB, PRKCA, VEGFA
Column: 12906_2022_Article_3748.nxml--Protein
Caption: As shown in Table **4**  Molecular docking affinities with ligands and human proteinsEGFREthyl octanoateFarnesolGeranyl acetateMethyl-eugenolESR1IKBKBPRKCAVEGFA

Paper: PMC9563134
